Paper: PMC12165097
Source: Rummagene, which extracts columns of genes from supplementary tables. Genes are given as human symbols even where the study used another organism, and not in the table's order.

Column: ADVS-12-2417374-s001.docx-1-Name
Genes (12): GAPDH, STAT1, HMGB1, CD274, ACSL4, PFKFB4, CD86, JAK1, SLC7A11, GPX4, CD47, PCNA
